Source: Rummagene, which extracts columns of genes from supplementary tables. Genes are given as human symbols even where the study used another organism, and not in the table's order.

Genes (9): HRC, BHLHA15, CHRNA10, CACNG1, STC2, CHRNA9, GAPDH, CACNA1F, TNNT3
Column: fnmol-14-665931.nxml--Gene_name
Caption: The primers were designed using Primer-BLAST from the National Center for Biotechnology Information (NCBI) (**Table 1**)  Sequences of the primer for quantitative real-time RT-PCRORF61GAPDHBHLHA15CACNA1FCACNG1CHRNA9CHRNA10HRCSTC2TNNT3

Paper: PMC8166323
